Source: Rummagene, which extracts columns of genes from supplementary tables. Genes are given as human symbols even where the study used another organism, and not in the table's order.

Genes (30): UCP3, PLAAT3, GSTO1, CYBB, OGT, MAP3K6, ACADVL, RELA, CXCL2, LEP, SMAD6, NR1D2, CD36, ABHD5, HSPH1, EGR1, LPIN1, SOD2, SLC27A1, ACVR1C, DNAJA1, AKR1C4, DUSP1, F2R, CXCL10, RXRG, CDK16, SDC4, ADAM8, MT1A
Column: oncotarget-08-87539-s006.xlsx-Sheet1-node1
Caption: basis, the candidate genes regulating fat deposition in LY and LW pigs were identified (**Supplementary Table 5**)

Genes (32): RXRG, CRY1, DUSP1, HSPH1, EGR1, VEGFA, FKBP4, LPIN1, UCP3, SLC27A1, EGR2, SMAD7, CYBB, TBX3, RELA, SDC4, DNM1, SMAD6, HSD17B13, SCD, LEP, LIPE, TRIB3, PLA2G7, IFRD1, NCF2, SCP2, ACADVL, ADRB1, ACVR1C, MSR1, SLC11A1
Column: oncotarget-08-87539-s006.xlsx-Sheet1-node2
Caption: basis, the candidate genes regulating fat deposition in LY and LW pigs were identified (**Supplementary Table 5**)

Genes (368): OLFML1, AKR1C4, HSPH1, HERPUD1, MAP6, MAP3K6, CNIH3, HOOK2, PEX11A, TREH, ATP2C1, S100A2, NABP1, TMEM200B, IFRD1, NLN, LACTB2, PLA2G7, DPP8, PHKG1, TLR8, CDK16, TMEM126B, CD55, SLC5A3, GPR180, GKAP1, UBA1, ACSS3, PRUNE2, AGT, GMFG, F2R, FJX1, SIX1, TAS1R3, AARD, PDE2A, NIT1, YPEL3, RAB9A, CLEC7A, ROBO1, PTX3, FABP3, CD68, GPAM, SUCLA2, SLC38A1, SLC6A2, COTL1, WNT11, EGR1, ZNF641, ARMCX3, P3H2, C1QL3, PXDN, ADAM33, HPSE, USP28, RRAGD, CHORDC1, BIVM, SCP2, MID1IP1, TXLNG, APOOL, ADAMTSL3, CYBB, NOX5, ADRB1, RGS1, SPHK2, REEP2, DUOX2, CD1A, MFAP2, TMEM144, EGR2, CFH, NAP1L3, CNTN1, STIP1, SLC38A3, CD37, GABARAPL1, FHIP1B, HLA-DMA, PECAM1, PLEKHD1, RXRG, HMGB2, MNAT1, SAMHD1, OGT, C9, GSTZ1, LCP1, SLC11A1, CCN5, FMO3, CLEC2D, ATF3, SMAD7, RHOBTB3, SYN2, ADGRE5, PLEKHG2, GLRX, HK3, ETNPPL, PTGER3, LPAR4, SOD2, LRRIQ3, CRY1, S100A4, THAP1, HACD4, SLIT3, GPR34, MAGED2, VEGFA, CPXM1, PPM1M, EIF1AX, P2RY11, TEN1, CD48, MGP, SEMA3D, UGT1A3, SLAMF1, RPS6KL1, ST14, SLC25A22, SLC16A13, PRAM1, DNAJC1, KLF4, EHMT2, CYSLTR1, KAT8, LILRB3, APOD, FLVCR2, PIM2, IER3, CXCL10, NR1D2, AFAP1L1, KIT, PLEK, RGS22, DNAJA1, PEX19, ANKH, SERINC2, MDGA2, ZFY, OCIAD2, NFIL3, LEP, NRIP3, UCP3, USP9Y, SYT15, NDRG4, PER3, CXCL2, SLC5A6, MTMR7, NDNF, ZNF436, SLC25A20, ICAM5, SLC27A6, BTNL9, SCN7A, C19orf38, PIK3R6, MT1A, PADI2, SHMT2, NBN, TMEM140, RDH12, NRM, PEBP4, GSTO1, KCNK13, CASD1, DNAH1, KLHL21, CISH, PLA1A, CIMIP4, ANGPTL1, BEX1, RHOBTB2, MAP9, LRRC8D, RAB7B, ABRACL, PTN, ANPEP, FAIM, SIDT2, SMOC1, NFAT5, PCLO, NR4A3, BCAR3, TBX3, CENPV, PLAAT3, NGFR, AGAP3, GPRC5A, OLFML2A, CAPN6, GNMT, MICAL1, IGSF3, LPXN, UGT1A6, IGSF10, PIK3IP1, KCNAB2, CCDC170, TMEM88, SDC4, BMAL1, GSTM3, LONRF3, GLUL, MAGIX, FBN2, UCHL1, HYAL1, RETREG1, MESP1, SCD, IYD, DUSP1, SMAD6, CD5L, HS3ST3B1, RNF125, GDF10, HTR4, MPST, NNAT, ACKR4, TGM2, LPIN1, CLDN4, KEL, PER1, CEBPB, RBM3, PRR5L, LIMCH1, USP54, ASB13, STOML3, MT2A, HNRNPH1, CD86, SIK2, PBX2, UBASH3B, SLC25A34, TUBA4A, CES3, TMEM52, PTGR2, LRSAM1, PFKFB3, ECI1, CCSAP, DDX3Y, KLHL25, PRR3, UNC5B, HMOX2, ADAM8, G0S2, MREG, PTPRU, CD36, NANOS1, RFFL, CD151, EYA4, MOSPD1, FAM81A, PLSCR4, LVRN, ALDH1A2, C16orf54, RELA, LIPE, RARRES1, CYGB, ZC3H12D, PPID, TMEM119, METTL27, TBX5, MATK, MSR1, ACVR1C, RPS21, SQSTM1, MTR, TRIB3, AIFM1, GRID2, MYO7B, HSD17B13, ACADVL, DNM1, NIPAL2, FAM199X, ADGRB3, CSF3R, SPI1, ADPRH, TSPAN6, ABCB7, TMSB4Y, LYZ, CIART, ABCC9, SCIN, PLLP, CAMK2G, MYH7B, HSDL2, SIX4, TAF12, LGALS3, BNIP3, TMSB15B, CRLF2, LAP3, ZNF346, GPR176, HCAR1, IGSF6, DCTN2, SLC27A1, LYRM2, TMCC1, BID, ABHD5, NCF2, CYP7A1, PTPN4, ITIH3, RGS17, AKR1C8, ABCG2, TTYH2, FKBP4, EIF4A2
Column: oncotarget-08-87539-s002.xlsx-Sheet1-external_gene_name
Caption: LY indicated that 40 lncRNAs were up-regulated and 14 were down-regulated in LW pig (**Supplementary Table 1**)

Genes (47): ZFY, LRRIQ3, DNAH1, CCSAP, EIF1AX, PEX19, NGFR, PDE2A, KEL, RARRES1, HOOK2, SCD, LRRC8D, RGS17, PRUNE2, RGS22, SYN2, ACKR4, HSD17B13, BMAL1, PTN, GPAM, CRY1, ADGRB3, PTX3, FMO3, CENPV, HSDL2, NANOS1, NIPAL2, DDX3Y, NBN, FHIP1B, TRIB3, CCN5, ITIH3, ADPRH, TMEM200B, LIMCH1, AFAP1L1, MT2A, SLC5A6, USP9Y, RPS21, NFIL3, SLC25A22, LPIN1
Column: oncotarget-08-87539-s010.xlsx-Sheet1-external_gene_name
Caption: genes (Supplementary Table 8). There were many target genes that were trans-regulated by lncRNAs (**Supplementary Table 9**)

Genes (6): OGG1, QTGAL, LRRC8D, RHBDF1, SPACA1, FLYWCH1
Column: oncotarget-08-87539-s009.xlsx-Sheet1-external_gene_name
Caption: There were only 5 lncRNAs that were predicted to cis-regulate target genes (**Supplementary Table 8**)

Genes (97): PFKFB3, SOD2, GSTO1, DNM1, HACD4, PRR5L, EGR2, ABCG2, HSD17B13, SPHK2, SPI1, FABP3, SLC27A1, SMAD7, DUSP1, CYP7A1, IFRD1, TBX3, NCF2, CCSAP, ACADVL, PTGER3, PIK3R6, LIPE, CDK16, PCLO, DNAJA1, LGALS3, CD36, ETNPPL, SLAMF1, HMOX2, ABCB7, PEX11A, LPAR4, TBX5, GPAM, PIK3IP1, SLC11A1, UNC5B, ACVR1C, UBASH3B, SLIT3, ADAM8, MT1A, UCHL1, APOD, LEP, SMAD6, EHMT2, CRY1, SLC27A6, PLAAT3, ECI1, HYAL1, VEGFA, LPIN1, CXCL10, ABHD5, PADI2, NR1D2, HSPH1, UCP3, NNAT, DUOX2, LILRB3, MAP3K6, CEBPB, AKR1C4, P2RY11, GSTM3, SQSTM1, CXCL2, RXRG, MT2A, ADRB1, WNT11, TRIB3, CYBB, GLUL, SDC4, FKBP4, FBN2, PER1, KEL, CD86, F2R, UGT1A3, SIX4, SCD, MESP1, SIDT2, UGT1A6, CHORDC1, GDF10, EGR1, MSR1
Column: oncotarget-08-87539-s008.xlsx-Sheet1-external_gene_name
Caption: key lncRNAs regulating fat deposition. LncRNA-mRNA co-expression network with the threshold |PCC|≥0.9 was constructed (**Supplementary Table 7**)

Paper: PMC5675652
